Paper: PMC9869231
Gene lists read by software from the paper's tables and supplementary files (Rummagene). Names were converted to human gene symbols, whatever the organism studied; row order is not kept.

Column: sj-docx-1-tej-10.1177_20417314221149208.docx-1-Gene
Caption: sj-docx-1-tej-10.1177_20417314221149208 – Supplemental material for Hypoxia-tolerant apical-out intestinal organoids to model host-microbiome interactions  Click here for additional data file
Genes (24): ASCL2 KRT20 MUC3A OCLN LYZ SLC2A1 MUC2 CLDN1 CHGA TFF3 CDX2 MUC13 LGR5 KLF5 VIL1 TJP1 HOXA13 VIM CLDN5 SOX9 FOXF1 HPRT1 MUC17 CLDN3
